Paper: PMC5670349
Gene lists read by software from the paper's tables and supplementary files (Rummagene). Names were converted to human gene symbols, whatever the organism studied; row order is not kept.

Column: fphys-08-00851.nxml--Gene_name; fphys-08-00851.nxml--Gene
Caption: Table **7**  Summary of the lesion depth and loss of mineral comparisons by genotypeAMELXAMBNENAMKLK4TFIP11MMP20TUFT1
Genes (7): AMBN, AMELX, ENAM, KLK4, MMP20, TFIP11, TUFT1
